Paper: PMC7520118
Gene lists read by software from the paper's tables and supplementary files (Rummagene). Names were converted to human gene symbols, whatever the organism studied; row order is not kept.

Column: cmar-12-8847.nxml--Unnamed_0
Caption: of the prefoldin-subunits differs from that of prefoldin complex, they can cause many diseases (**Table 1**)  Summary Table of the Correlation Between Prefoldin and diseasePFDN1PFDN2PFDN3PFDN4PFDN5PFDN6
Genes (6): PFDN6, PFDN5, VBP1, PFDN4, PFDN2, PFDN1
